Paper: PMC9233200
Gene lists read by software from the paper's tables and supplementary files (Rummagene). Names were converted to human gene symbols, whatever the organism studied; row order is not kept.

Column: tkac025.nxml--Unnamed_1
Caption: in proliferation, invasion, fibrosis and EMT processes in a variety of tumors and keloids (**Table 6**)  Mechanism and clinical value of DNA methylation in keloidsCDC2L1SFRP1HOXA9MMP3ASPN
Genes (5): SDC1 HSPA1A HTRA1 TNFAIP6 FOXF2

Column: tkac025.nxml--Unnamed_3
Caption: in proliferation, invasion, fibrosis and EMT processes in a variety of tumors and keloids (**Table 6**)  Mechanism and clinical value of DNA methylation in keloidsCDC2L1SFRP1HOXA9MMP3ASPN
Genes (25): FGF2 SMAD5 EIF3A BCL2 IRF5 SAMD3 PTEN SMAD3 CCND1 FOXF1 CDK6 GAB1 RAPGEF3 EGFR NR2F2 FN1 SMAD7 ZNF217 MMP2 ZEB2 TM4SF1 PHLPP2 MC1R FOXM1 RUNX2

Column: tkac025.nxml--Unnamed_0
Caption: in proliferation, invasion, fibrosis and EMT processes in a variety of tumors and keloids (**Table 6**)  Mechanism and clinical value of DNA methylation in keloidsCDC2L1SFRP1HOXA9MMP3ASPN
Genes (5): HOXA9 CDK11B MMP3 ASPN SFRP1
